Paper: PMC9732137 (part 7 of 14)
Source: Rummagene, which extracts columns of genes from supplementary tables. Genes are given as human symbols even where the study used another organism, and not in the table's order.

Column: mmc4.xlsx-LIHC-source_genesymbol
Caption: Supplementary data 4
Genes (194): BUB1, GRIN2A, AHSP, OMG, ESR2, TRIM71, CXCL14, H1-5, ETV4, REG1A, PNLIPRP2, TRIP13, PITX2, CCNA2, PKMYT1, CDX2, SFN, MKI67, BLM, TP73, SCGB2A2, CRP, C1QL1, DTL, CLPS, SPP1, MMP12, LIPF, MCM10, GYPA, CDC25C, LPA, ECM1, GPR35, NPFFR2, SAA1, TPX2, CAMP, GNAO1, HMGA2, SCGB1D2, COMP, SPC24, NDC80, RHAG, KIF20A, CALCA, RGS20, KIF15, ADRA2C, TIMD4, SPDEF, SOCS3, UTS2, PRSS2, MATN3, MAP3K15, SLC4A1, CLSPN, MCM2, CCNB2, MS4A3, ELANE, ADIPOQ, DKK2, CDKN3, NEK2, CAPG, SOX9, PRKAA2, CXCL12, CHRNA3, MYBL2, GPR17, F2RL3, INS, E2F7, PPBP, ACTA1, BIRC5, SKA3, CNR1, UBE2C, NTRK3, SIX3, PRL, HBA1, CKB, PTGS2, DEFA1B, WNK4, PRC1, DIAPH3, AURKA, SOX2, SKA1, ADAMTS13, NUF2, KIF23, MAD2L1, NR0B1, CHRNB4, SPC25, DLK1, PTHLH, CKM, FGF19, CAPN3, SFTPA1, RAD51AP1, SHCBP1, UBD, LEF1, CDC25A, PBK, USH1C, BUB1B, PNLIP, CDCA8, TFAP2A, ORC1, TGM3, FCN2, KRT1, E2F1, MELK, HMGA1, ADORA1, CCNB1, AMPD1, SPRR1A, CDK1, HJURP, CENPA, REN, ESR1, STK39, FOXM1, RACGAP1, LCN2, FUT2, PDX1, EME1, TTN, HBG2, CXCL2, CDH13, MMP9, GRM6, CSF3R, IDO1, FOS, SIX1, HGF, UHRF1, GNAZ, COL2A1, DEFA3, TTK, CSF3, HBB, MYCN, MAFA, NTF3, NCAPH, GUCY2C, GMNN, HGFAC, CHRM5, RAD51, CHRM2, CDC20, PLK1, AURKB, CDT1, PRTN3, CXCR1, DKK1, CDC45, BMP7, PGC, NKX2-1, ASF1B, CALML5, EGF, CXCL5, CCNE1, COL9A1, ROS1, FGF23, CDKN2A, MYH2, KIF4A, ALPI

Column: mmc4.xlsx-LIHC-target_genesymbol
Caption: Supplementary data 4
Genes (255): SNCG, FOS, NCAPH, IDO1, ACTN2, MMP9, RACGAP1, HBB, SPRR1A, SPC25, TTN, CDC25C, MMP7, MYL2, SYN3, CEP55, CENPA, H1-5, PLK1, CKM, CTSV, NUF2, GTSE1, CENPF, MKI67, CDCA7, KIF23, PRC1, CHRNA3, CXCL5, ORC1, GNAZ, TPX2, NTS, MS4A3, OTX1, ESR1, TYMS, DACH1, FCN2, LEF1, GNAO1, KIF2C, DEFA3, DIRAS3, CAMP, MAFA, MAG, CLSPN, CCNB2, LINGO1, PKMYT1, RAD51, EXO1, AZU1, BUB1B, COL2A1, CDKN3, BIK, GYPA, SFTPB, ERCC6L, KIF11, CA9, SHCBP1, MISP, CXCR1, TRIP13, WNK4, H2AC13, KIF20A, PTH2R, SOX9, CDKN2C, NCAPG, ADORA1, MYCN, KIF18A, CDKN2A, UBD, STMN1, KIFC1, MAPT, SCGB2A2, SOSTDC1, RAD51AP1, MYH2, GUCY2C, E2F8, SPRR3, DTL, CENPU, HJURP, TRIM71, PHEX, KREMEN2, TERT, ZWINT, PTGS2, CCR8, NTF3, CRHBP, EPHB2, FOXM1, MPO, PITX2, EME1, USH1G, CRX, AURKA, INS, AMPD1, PDX1, HBG2, CCNA2, PKIB, NR4A1, MYBPC3, RHAG, SKA1, CSF3R, MMP12, LCN2, NDC80, NRCAM, CHAF1B, CLDN4, HMGA1, GRM6, CCNB1, EPHA5, BCAS1, SKA3, CDCA8, DLGAP5, DES, CEACAM3, CENPE, SLC12A5, GMNN, SPC24, HGF, PTTG1, E2F1, ROS1, TOP2A, STK39, SERPINE1, BLM, COMP, SLC4A1, PRL, KRT13, CXCL12, CHRNB4, SCGB1D2, BDKRB1, FBXO43, MCM2, CD24, HBA1, SFN, FUT2, FPR2, NKX3-2, CDK1, TK1, MAD2L1, BUB1, HOXA10, ELANE, TGM3, AURKB, NQO1, NTRK3, PNLIPRP2, RASGRF1, DBH, CDT1, CDCA2, MYBL2, SOCS3, AGR2, CDCA5, CDH13, DCC, CAPN3, PBK, GRIN2A, TFAP2A, CTNND2, GUCA2A, PITX1, PRSS2, PPBP, SFTPA2, ASPM, UGT1A10, TTK, CCNE1, VWF, EPHB1, TP73, DEPDC1, RGS20, ADIPOQ, CALML5, CACNG4, CRP, CXCL2, RRM2, PGC, MCM10, UBE2C, RMI2, UHRF1, CKB, ADRA1A, KIF15, PNLIP, MATN3, SFTPA1, CXCR2, ETV4, ADRA2B, CLPS, CDH17, BIRC5, ASF1B, HAVCR1, CALCA, SIX3, CDC25A, ESR2, CXCL14, PRTN3, TRIM16, DEFA1B, CDC45, CAPG, LPA, KIF4A, NPPA, HOXB9, MEP1A, HMMR, SLC12A1, TH, ADCY1, ACTA1, CDC20, COL9A1, RECQL4, ECM1, LIPF

Column: mmc4.xlsx-LUAD-source_genesymbol
Caption: Supplementary data 4
Genes (426): NR0B1, FCAR, GJB6, IL21, KLF4, FHL1, NUF2, UHRF1, HLA-DQB2, PAEP, CENPA, MUC20, CCNA2, GPR37, GINS1, ELANE, CLPS, PLK4, PLA2G4A, CAMK2A, EDNRB, CDC6, TFAP2A, ANGPTL1, CDX2, PKMYT1, CKS1B, PTPRB, SLC7A11, ZBTB16, BMP10, TSHB, EFNA3, CDH2, GINS4, ALOX12, GRIN1, KNG1, CASR, NEUROD1, NPR1, AGER, SMAD6, INSM1, PTX3, RAD51, H1-5, MYOCD, CTSG, MYCN, MYL2, ADAM12, HOXA10, DPP4, ANKRD1, FGF5, NEFH, S1PR1, MDK, ABCA4, NEXN, RSPO4, FGF17, CNTN6, WNT2B, PCSK1N, ADRB2, CDCA8, SPTA1, COL17A1, CDH1, TGFA, SKA3, CXCR2, MYBL2, SLC2A4, PGLYRP3, HOXC11, CCNF, SIX3, CXCL14, ISL1, FOXA1, DEFA1B, CDH23, ADM2, ATP1B1, ITGB4, ASF1B, MPO, CDC25A, MMP13, HABP2, TBX2, RAPGEF4, VIL1, ORC1, SPTB, MUC6, PSCA, BUB1, GRIN2A, PGR, ACE2, GPC3, FOXP3, CASQ2, FGF11, HOXA5, APOA2, CHRNB4, ELN, PRTN3, EPAS1, CCNB2, IL18RAP, ADAM2, KIF23, GJB1, COL1A1, FOXO6, TP63, RET, SYT14, PRKCE, TWIST1, MS4A3, FBLN5, GJB2, PMAIP1, NR4A1, CGA, GPM6B, KRT18, SLC2A2, CCNB1, TBX3, F7, SCUBE1, PCSK1, GH1, TSPYL2, TEK, PPBP, TRPC3, TRPC4, SOX2, F12, NR4A3, LYPD3, SPP1, TRIP13, ETV4, ACTC1, GNRH1, PTHLH, ERG, HMGA2, BCL2L14, CIT, A2M, CRLF1, S100P, MYOC, CHRNA4, BIRC5, SERPINE1, SOX10, CDKN3, POLQ, UPK1B, MUC2, GRIK4, ASCL1, FGA, ANGPT1, F10, PLAU, CALCB, JPH2, CCNE1, NGB, CAMP, PAX5, UBE2C, MME, SPTBN2, DLK1, CHRNA5, RRM2, PKP2, HBA1, CDC25C, AURKB, CLDN3, GRIK2, ALPI, H3C12, MUC16, USH1C, KLF9, GATA2, GDNF, ANKS4B, FGG, CNGB1, HMGA1, CSF3, RSPO1, SPRR1A, TBX5, GRIA1, HNF1A, CAV3, RAD51AP1, PNLIP, ACTN2, GRK5, KIF15, TFAP2C, ECT2, CLDN1, BAAT, FGF10, CDC20, GYPA, KRT8, FERMT1, PROC, CDC45, ANGPT4, SCIN, FGF7, RECQL4, MKI67, RAMP3, DUOX1, TFF1, EFNA2, RNF43, CCL22, LAD1, DSG2, TLX1, GABRR2, CHRNA1, RGCC, CALCRL, VIP, ORC6, TGM1, TTK, SKA1, CDT1, MMP1, SPDEF, EYA2, FXYD1, DSP, P2RX2, KPNA2, SPAG5, LAMB3, EPHA8, MMP12, RIMS2, SLC4A1, PNLIPRP2, TTN, F2RL1, HSPB8, SORBS1, HTR3A, UCN3, ROBO3, PRSS2, MAD2L1, CDH3, HBZ, MMP7, GABRR1, GDF2, BUB1B, CDH5, SST, WNT3, HTR3B, HBG2, WNT7B, ACTA1, SIX1, WNT10A, INHA, AOC1, CDK1, LAMC2, CDH13, TPX2, FZD4, SLC6A3, PI4K2B, SRMS, PTPRN, CSRP3, NEFL, MC4R, CHEK1, CAV1, PF4, FHL5, TG, HSPB6, LIPF, MSLN, CDKN2A, NCAPH, CTRB1, MCM2, STK39, PGLYRP4, SYT16, CD79A, IGFBP3, PKDCC, HNF4A, HJURP, CXCL13, EGLN3, KCNA5, NFASC, PPP1R1B, DPP10, UBD, HNF4G, FGB, WNT3A, AURKA, BPI, H3C15, NDC80, FHL2, MELK, EFNA4, HECW1, PADI4, PLK1, CLGN, SPC25, CDCP1, FCGR3B, IL37, FGF2, FLT4, EGF, TIE1, RHAG, IL6, CP, EPHB1, UPK3B, CALCA, BMX, FBLN1, KISS1, FGR, DTL, NEK2, FUT2, FGFR4, CLSPN, TAL1, DAZ1, CXCR1, MMP3, DEFA3, LCAT, NPPA, RNF112, MUC3A, DMBX1, SPC24, KIF17, F2, PKP3, HBB, KIF20A, P2RX1, SCUBE3, ADM, THBS1, DAZL, FOXM1, SLIT2, ATP1B2, PITX1, ITGA7, GCG, CNN1, TFF3, TNR, SLC6A4, OPRD1, ADIPOQ, NTS, CSNK1A1L, RYR2, VWF, E2F7, AHSP, MCM10, CTSE, KRT1, GRK1, MSI1, MET, EPHB2, GJB3, GATA1, KLF2, DKK1, AMBP, MCM4, ST14, GADD45B, RAMP2, PBK

Column: mmc4.xlsx-LUAD-target_genesymbol
Caption: Supplementary data 4
Genes (526): PNLIP, TAL1, TBX2, ROBO4, ORC1, FHL5, F10, COL17A1, CDCA2, FHL2, CDC20, PLA2G4A, CDH5, TEK, H1-5, GRIA1, ITGA2B, MMP12, CALCR, TCAP, CDKN2A, KLF4, PTK6, CDC45, MUSK, CCNE1, CNGB1, F2, CTSE, ALAS2, MSI1, BAAT, CDK1, SULT2A1, G6PC1, HSPB7, E2F8, ESPL1, NR4A1, CTSG, CLDN5, LCT, ADAM2, RGCC, CAV3, GPM6B, F7, CNN1, APOA2, CCNB2, SCUBE1, CCNA2, CLDN4, AMBP, GP6, KIF15, FZD9, ADRA1A, CLDN1, AOC1, THBS1, RAMP3, TOP2A, UGT1A10, FEN1, LAMB3, UHRF1, PPBP, GINS4, ANKRD1, CRHR1, RHAG, KIF11, ERCC6L, DEFA3, SYT14, PECAM1, HOXA10, SIX3, HSD3B2, ANKS4B, PAX5, NCAPH, ADM, KNG1, TGFA, PGR, TSPYL2, MMP7, RAPGEF4, NDC80, EPHB1, SLC6A4, SLC2A1, USH1G, TGFBR3, FCAR, CDH17, PLAU, DAZL, PCSK1, CSF3R, OPRD1, ACTC1, PMAIP1, DEPDC1, CDKN3, STIL, HNF4A, CAMK2N2, KIF23, GJB3, UGT1A8, SPTB, LGR4, PRKCE, SLC2A4, TENM4, TFAP2A, AGTR1, AURKB, GADD45B, CA9, NEFH, FGF5, ORC6, KRT1, PNLIPRP2, PROC, CDT1, UGT1A6, BRIP1, OPRK1, GABRG2, UBE2C, TNR, NR0B1, CHRNA4, HSPB3, PI4K2B, RECQL4, AFP, CD163, CENPU, PGLYRP4, LAMC2, EFNA4, PGLYRP3, COL2A1, FGF2, BUB1, SORBS1, PKP2, IL18R1, CAPN3, FPR2, FOXA1, ITGA7, CACNA1B, NCAPG, PCSK1N, NEFL, CHMP4C, CRABP2, NEXN, GTSE1, HNF1A, CASKIN1, PSG1, CHRNB4, KLF9, RCVRN, ITGB4, PLK1, PAEP, DSG2, MKI67, NEUROD1, ST14, VIL1, WNT2B, TRIP13, LIPF, CACNA1C, HOXC8, LAD1, APOC3, HTR3B, OTX1, FGA, MS4A3, SPTA1, DPP4, SYN2, CASQ2, KCNK3, CCNB1, CCL22, ATP1B1, FOXO6, ITGA11, UGT1A1, CXCR2, SLC2A2, PTTG2, TIE1, MYL2, ADRB2, GRIK4, H3C12, GJB1, DEFA1B, GINS2, VWF, AURKA, ATP1B2, TLX1, GJB2, GATA1, PPP1R14A, PSCA, HBA1, HABP2, GH1, TFF1, CDCA8, BMX, CP, PMCH, ABCC3, CHEK1, GPR37, H3C15, PF4, SLN, CGB5, MUC3A, ZWINT, SLC15A1, CXCL14, TPX2, SPRR1A, PKP3, SCIN, NOTCH4, ACVRL1, HECW1, GATA2, UGT2B7, MMP1, KIFC1, FGF17, ACTN2, DAZ1, FOXP3, CDCP1, TWIST1, SLC12A1, KREMEN2, NUSAP1, EYA2, NGB, SYT7, CDH18, SPC25, KIF18A, KRT8, MCM4, PPP1R1B, UBD, F12, FGF10, CAV1, GFI1B, CTRB1, DES, HMMR, CDX2, AHNAK2, EGF, HJURP, CNTFR, PTPRB, FCGR3B, PITX1, CXCR1, CHRM2, TERT, UPK3B, UPK1B, MDK, TTK, FCRL4, NUF2, DLGAP5, PTH2R, SLC4A1, KISS1R, ADIPOQ, REG4, HBB, ACKR5, EGLN3, MUC6, CDH2, FHL1, SOX2, EPHB2, TFF3, MUC16, CLSPN, GDNF, KIF2C, SSTR5, RRM2, EPHA8, CSRP3, TIMP3, TRPC4, S100P, FBLN1, CENPA, MYOC, CD36, MUC2, RGS20, CFP, FSTL5, CCR8, S1PR1, CALCA, GRIK2, MUC4, CDC6, CTSV, GRIN1, ASPM, SRPX, GRIN2D, SPTBN2, ADCYAP1R1, AFF3, NPC1L1, CD79A, ACE2, ELN, SYT16, HBG2, RNF112, DEPTOR, CDK5R2, CRYAB, HSPB6, PKMYT1, FZD4, HOXA5, MYBL2, IL33R, PRSS2, MMP3, GJB6, FGL1, KIF17, PPP1R15A, GPC3, KIF4A, CDCA5, USHBP1, LCAT, POLQ, MAD2L1, ECT2, SLC7A11, AGR2, ZPLD1, RMI2, PTTG1, USH1C, SLC9A2, FOXM1, CDH1, KPNA2, CGA, GPR146, A2M, MSLN, UGT2B15, CLDN3, SERPINE1, MYBPC3, PFKP, RIMS2, FGFR4, RET, PRTN3, ERG, SLC6A3, SCN1A, ANGPT4, H2AC13, ABCA4, ADH1A, NFASC, CCNF, OTX2, CDC25A, CHRNA1, EDNRB, MYCN, SKA1, SPC24, FGG, CDH3, HSPB2, HOXA4, IL6, BUB1B, GHR, SLC22A10, KRT18, KIF20A, SPAG5, CYP2B6, AZU1, PRLR, ACKR1, MPO, P2RX1, TRPC3, F2RL1, RAMP2, FLT4, CYP26A1, AKR1C4, BIRC5, ANGPT1, CHRNA5, CAMK2A, NPR1, MYT1, SIX1, KAZN, RAD51AP1, RYR2, SHCBP1, CD24, SDC1, GABRR2, GABRR1, JPH2, MUC20, DTL, PLEKHG6, CDH13, NME1, MCM10, CASR, SCUBE3, DSP, ANGPTL1, GPRASP1, RNF43, KCND2, TGM1, GINS1, EPAS1, PBK, IGFBP1, MAGEA11, GRIN2A, HTR3A, NTRK3, CDH23, SH2D3C, SKA3, BPI, MET, CEACAM3, IGFBP3, NR4A3, P2RX2, GUCY2C, TSHB, ZBTB16, TFAP2C, ACTG2, CLGN, ACTA1, CALCRL, CDC25C, FGB, VIPR1, PLK4, MCM2, CEP55, MELK, FGF7, TUBB1, ELANE, ASCL1, MME, HBZ, MYH2, AVPR1B, APOA1, KCNA5, GYPA, FUT8, NPPA, CKS1B, THBD, CENPE, LYPD3, ALOX12, CA10, KLK3, CLPS, GAD1, FUT2, RAD51, TMPRSS6, CENPF, BCL2L14, AGER, ADAM12, INSM1

Column: mmc4.xlsx-LUSC-source_genesymbol
Caption: Supplementary data 4
Genes (736): SPC24, BMP7, TNNC1, MMP8, NKX2-5, KCNH1, GJB6, EZH2, NTRK2, TRIM71, TBXA2R, RAC3, LMNB2, GINS4, CDCA8, P2RX1, ANGPT4, NPDC1, UCHL1, MYOC, CDC25C, CNTN1, ERG, COL2A1, LINGO1, HBZ, SOD3, BMP10, WNK4, SIX1, AURKB, CHIA, PAX6, PITX1, LEPR, FGFBP1, CAMP, RAMP2, RIPK4, SKA3, HOXA10, PPBP, SFTPA1, UBE2C, CDK5R1, SCN4B, NRG3, CSE1L, CCNE2, CXCL3, MMP9, CHRNA5, WNT7B, MAD2L1, PLK4, FFAR2, HGF, PKDCC, NHERF4, GABRR2, IL31, JPH2, ITGA1, FZD4, GADD45B, MAFA, S100A7, PENK, SERPINB2, SKA1, TIMELESS, CHEK1, NPR1, SCN1A, E2F1, NCAPD2, SCGB3A1, FGF7, ESPN, MMP12, TFAP2B, SLC9A3, CHAF1A, FOXI1, RAD54B, PZP, ABCC2, NPY, LRRK2, CNN1, GP2, EPHA8, EPHA6, LAD1, PROK1, NTRK3, HOXB1, IZUMO1, ACTN2, EPHB3, TRPC6, ELANE, MCM7, DAO, SLC2A1, PNLIPRP2, ARRB1, HECW1, F2RL3, MYB, MIA, EGLN3, MYO3A, PAX2, NEFM, MFAP4, FOXG1, DAPK2, FOXM1, VWF, SCN2A, GNRH1, ADRA1B, PGR, MFAP2, CALML5, RECK, PLAU, TCF19, PRIM2, PODXL, MCM5, FERMT2, MYBPC3, CXCL14, TPD52L1, CLPS, PTPRN, KIF20A, PDK1, PAX5, AOC1, CDC45, F12, F8, CHRM1, GAPDH, IGFBP2, MEFV, POU3F1, RSPO1, SIX3, DEFA3, NMUR1, TRIM31, FLI1, CDCP1, COL17A1, NPW, TSPYL2, SSX2IP, LYPD3, FGR, CCNF, NXPH1, GMNN, ABLIM3, ETV4, CALCRL, AMY2A, MYBL2, PTGFRN, MDK, CEL, E2F2, INSM1, LMCD1, DAZL, ATP1B2, TFAP2A, AOC3, SCARF1, GATA2, TRIP13, FHL5, FXYD1, NR0B1, KCNB1, CCL2, SOX2, CDKN2A, FGF5, CACNA1B, ASCL1, GRIA1, NHERF2, AHSP, PAX7, AQP4, CAMK2A, AURKA, PIWIL1, RNF43, RRM1, KLF9, MUC7, EYA2, PKM, RAB26, NR5A1, ORC6, KDR, PTPRB, FRY, FGF12, KLKB1, CDH3, IL20RB, LHX3, HHIP, DSG2, IL6, FPR1, DKK1, CDT1, KRT14, KCTD1, ANGPTL1, GAP43, CD33, CCNA2, MIF, GCLC, IGFBP3, FGF2, CDX1, CCT5, ACKR3, RECQL4, GRIN2A, FPR2, ITGA6, DSP, F10, DLK1, PKP2, HBG2, PAK1, DHH, COL9A1, TFAP2C, MMP13, ABCA4, RMI1, FGF21, MEI4, CDH23, CENPH, SYT14, SV2B, NTS, SHCBP1, COL13A1, CDH1, EPOR, EPHA1, NR4A3, FUT2, PRTN3, NOTCH4, MCM4, FERMT1, SRMS, COL9A3, KIF4A, CCNA1, LEP, ERBB4, SUV39H2, H2AX, IL22RA1, TTBK1, BORA, HBB, NR2F1, TNFSF18, MYL2, OMG, KRT5, TP73, MMP7, ACTL6A, SSTR1, YEATS4, NME1, EPAS1, H3C12, PBK, THBS1, PGF, WNT10A, PAEP, ALOX5, TXNIP, MCM10, HJURP, CCK, MYRIP, TBX2, DSC1, MSI1, RUVBL1, NDC80, SMC2, VIP, NEFH, P2RX2, EPGN, MC4R, RLBP1, DEFA1B, RAD51AP1, EME1, POLQ, NGB, SYT1, GPRASP1, HBA1, DMBX1, HMGA1, SCARF2, RAPGEF4, ALOX5AP, DSG1, DAZ1, ALB, FGF4, UHRF1, PTGER1, CLEC2A, CLSPN, HOXA13, LCAT, KCNIP1, IL19, BIRC5, NCAPH, SPINK5, SCUBE3, SLIT2, DPP10, INCENP, NR4A1, MYOZ1, MAG, CLDN16, TGFBR2, FGFR4, ITLN1, SELP, HOXC11, EXO1, CDK1, PMCH, ADCY10, DLL4, NDRG1, MELK, TNR, MAP7, PKNOX2, ALX4, ELAVL4, CDX2, DRD2, SPC25, TFF1, WNT4, TP63, FLT4, BLM, FBXO45, MKI67, NPPA, SPMAP2, GAD1, EPHA7, GINS1, APOH, SIGLEC5, RPS6KA2, CHRNB2, RACGAP1, PTK6, PADI4, COL1A1, RND2, LIPF, GABRG2, OIP5, ALX1, KLF5, REC114, SFTPA2, IRF6, MYOD1, CCNB1, ACTA1, CSNK1A1L, HOXC13, DNMT3B, GINS3, RRAD, CENPA, VANGL2, ATRNL1, REG4, EDNRB, SLURP1, NEFL, NTNG2, EDAR, FOXA2, FFAR4, HOXA5, MYOCD, ITGB4, TRPV4, RSPO4, MYCN, BRIP1, ADRA2B, PRC1, LPL, GRIK2, KCNG3, COL11A1, NCAPG, CSF3, CNTNAP2, CFHR4, CRP, ALK, RYR2, CXCL13, ANGPT1, TTR, CDH5, SYT16, RNF112, BUB1B, EGFR, SCUBE1, GKN2, PITX2, CAV3, PGC, EFNA2, KCND2, MUSK, RIMS2, SPRR1A, DTL, NOS2, KIF15, GH1, EPHB1, ST14, PLK1, TLX1, PROK2, RRM2, RXRG, PPP1R3A, CXCR2, PRIM1, FGF8, EHF, CTRB1, FGF10, MRAP2, KLK5, PI3, CLDN19, PTHLH, FGF11, EFNA4, PAX3, AKAP12, RAD51AP2, SERPINE2, MMP1, FGF18, MPO, LMX1B, AGTR1, CHRNA3, NHERF1, GRK5, PTX3, IL20, RHAG, TIMM8A, SORBS1, ACTC1, TRIM63, GJB2, CHEK2, FCN1, TBX5, USH1C, WNT9B, TWIST1, AKAP4, IL18RAP, NEXN, FCAR, CXCL2, SPP1, BUB1, PTPN21, UPK1A, TRAIP, DSG3, CNTN6, ECT2, DSC2, PKP3, ELN, IAPP, F2RL1, BCL11A, FSCN1, TFRC, CXCR1, CCL26, SPAG5, KCNA5, CXCL6, MAP3K12, AGRP, CXADR, HOXD13, DLC1, APOA1, ORC1, TRPC3, IHH, SLC4A1, TBX3, L1CAM, SMO, CASQ2, HTR3B, ADM2, AGER, NCAPG2, VRK1, SIAH2, NLRP3, RMI2, SFN, ALOX12, CD79A, EDARADD, PTH1R, NUF2, FGFR3, CCNE1, MRC1, UCN2, FGF19, LAMA1, OLFM3, TNS1, A2M, ADRA1A, ARTN, LIN28B, NGFR, PKMYT1, TIMP3, LAMC2, MCM2, CTSG, KIF23, CKS2, TIE1, TTN, IL21, ZEB2, TRPC4, TGM1, PCNA, SERPINB5, NME2, PRKCE, ADAM12, PTGIR, SPINT2, ENG, KLK3, SCEL, KCNG1, GRIK4, RAG1, ADRB1, NKX2-1, GATA4, ITIH3, TTK, KIF17, DDR1, H3C15, PGLYRP4, TXN, FABP5, MIS18A, FHOD1, CPB2, EFNA3, DUOX1, TRPA1, MRAP, SOX9, DBF4, CD9, RGCC, BRCA1, HTR7, CHRM2, TGM3, PROC, KIF2C, PRSS21, CR2, C1QL1, CASP14, GYPA, CHRNB4, CDH2, ART1, CDKN3, SKP2, TGM2, FZD6, STAP2, TPX2, ANKRD1, CCNB2, CNGB1, CDC25A, DLX2, POSTN, HLTF, ASF1B, CUBN, CKS1B, FBLN5, ATAD2, PF4, GPI, NLRP7, DSC3, RUNX1T1, ZBTB16, DRD5, NFE2, TGFA, PTPRZ1, MS4A3, UBD, PNLIP, RTN4R, LTF, NXPH2, TGFBR3, GATA6, GDF2, FHL1, WNT5A, DUSP1, JUP, NEK2, LAMB3, UBE2T, FOXA1, HTR3A, PCDH8, ADRB2, GDNF, KLRF2, PLN, RAMP3, MMRN2, HMGA2, E2F7, FBN2, MSH2, CTHRC1, EPHB2, SSTR5, GATA1, SMAD6, MMP3, PMAIP1, PGLYRP3, TAL1, ITIH4, PER1, COL4A3, GABRR1, MARK1, RAD51, COL4A6, TEK, CP, CACNB2, RFC4, PKP1, FCGR3B, CLEC14A, HSPB8, CDC6, CALCB, EEF1A2, LNX1, CACNA1C, ACVRL1, LMNB1, SHC2, CDC20, VIL1, KPNA2, GJB3, SFTPD

Column: mmc4.xlsx-LUSC-target_genesymbol
Caption: Supplementary data 4
Genes (834): PKP2, NPDC1, NKX2-1, CHRNA5, FGF7, HMX3, SLC15A1, RRAD, HSPB2, CLEC2A, LMX1B, THBS1, RMI2, CDKN2A, SIX1, CD79A, STIL, OLR1, CD9, TOP2A, FUT2, TFAP2C, ELN, FOXA1, MYBPC3, DHRS2, PLK1, NKX2-5, TPD52L1, CENPU, CDKN3, PRKCE, PNLIP, MC4R, SELP, SRPX, NPY, NELL2, ALOX12, SCARF2, MEI4, CDT1, DSG1, RAD54B, FGF2, KLF9, DEFA3, EZH2, HMMR, TRPC4, HOXB9, TERT, ZPLD1, HOXA10, TCAP, RHOJ, UGT1A7, MUC7, GRIN2D, FBXO43, GRIA1, EXO1, AGTR1, CPB2, SFTPB, ANGPT4, CBLC, GAP43, TXN, ALB, SPINK5, ITIH4, JPH2, REG4, RGS20, USH1G, CNN1, RAMP2, TUBB1, ALX4, HOXC10, SSTR5, SCEL, CHGB, GINS1, CCR8, FOXM1, CCNE1, PAX5, SLC26A3, ADCY10, MMRN2, ABCC2, ABCA4, PTH1R, ANGPT1, TNS1, SV2B, PPP1R14A, EPOR, KCNG1, CEP55, SPC25, TBXA2R, RLBP1, FOXH1, CCNF, TP73, KIF18A, TRIM31, HOXA5, CD93, ALAS2, KLK3, EPAS1, LMNB1, CHEK2, MMP7, SIAH2, ARRB1, CXCL6, ITGA2B, TSPYL2, CHAF1A, TNFRSF18, REC114, GMNN, UHRF1, PZP, NET1, POU3F1, ISL1, KIF23, ESPL1, HSPB7, NHERF4, RNF112, DAZ1, FEN1, FGF5, MAG, PLN, DSG3, ADRA1A, HJURP, GPR146, MUC2, GJB6, OTX1, IHH, NLRP7, SLC6A2, CDH17, KREMEN2, GRM4, CENPA, CLDN1, TRIM63, GFRA3, SCN1A, CDC45, SHC2, TICRR, TGM1, F2RL1, NUF2, PGLYRP4, FZD4, FZD7, LAMC2, CENPQ, RTN4R, FGFBP1, FLI1, PITX2, FZD9, HLTF, AQP1, HOXB1, CASKIN1, INCENP, HSPB6, FBLN5, FANCI, SYT1, CRABP2, PAK1, ALDH1A2, ADAM12, S100A7, CCT5, DES, BUB1B, HELLS, FABP5, GATA6, LTF, DPYSL2, CACNA1C, MC5R, SPAG5, CSTA, LINGO1, SNCB, DKC1, COL4A3, CUBN, GCLC, CD36, ENG, CXCR2, NRG3, AGER, NTRK3, KCNIP1, SERPINE2, CAMK2A, ACTA1, PGC, MSH2, TGFBR2, GP6, CCNB1, CACNA1B, BAG4, NCAPG2, HOXC8, KCNN1, SASH1, NMU, CHRNA3, PTH2R, MS4A2, NME2, NFE2, AOC1, CSN1S1, MFAP4, CDCA8, NR5A1, CD163, OIP5, SOX2, SPC24, FBN2, DBH, GABRR2, CCNA1, FSCN1, KRT17, ST14, PTPRF, ACVRL1, CDH2, OPRK1, SOD3, MMP9, PKNOX2, EME1, CACNB2, SPRR1B, RAPGEF4, FCRL4, HTR3B, PKP3, PTTG2, TFAP2A, PTPRM, YEATS4, HBZ, MAPK8IP2, ALOX5AP, HMGA1, HK2, PF4, FCN1, DSP, IL22RA1, ERG, OLFM3, AQP4, CR2, GAPDH, PSG1, PRIM1, RRM2, SIX3, CDK1, MCM2, WASF1, KIF17, ICAM2, CCNB2, STAR, TIMELESS, PTPRB, APOH, ECT2, LIN28B, CNTNAP2, EPHA1, POLQ, CKS2, SCARF1, CAPN3, UGT2B15, RASGRF1, TRIP13, FERMT2, SIM2, APOC3, DAO, RFC4, GRHL2, MSX2, SORBS1, POLR1G, FGFR3, EFNA3, ASPM, SHCBP1, BORA, BUB1, ADD2, GATA1, CFHR4, EPHA7, VANGL2, UBE2C, FGF18, SSTR1, NGFR, RAD51, GRIK4, CXCL14, H3C15, BRIP1, CRP, TRAIP, MMP12, KRT5, RMI1, CTRB1, SPMAP2, PKP1, SHC3, KCND2, ASF1B, PAX2, NEFL, EMX2, CKS1B, BIRC5, PTGFRN, DSC3, LPL, PPBP, SCUBE1, MYO3A, FGF10, P2RX2, SPINT2, CAMK2N2, APOA1, ANKRD1, VWF, EPPK1, MYH2, CSF3R, ACTC1, TRPC3, PPP1R3A, CCL2, PEAK1, RRM1, ITGA1, CYP17A1, CCKBR, F10, NCAPD2, CTSV, GPI, UPK1A, TNNC1, SOX9, DSC1, ETV4, LGR4, OSR1, VRK1, GYPA, MUC4, GCLM, GP2, SYNE1, LIPF, ALOX5, SERPINB5, EPHA6, ITGB8, UGT1A10, DLGAP5, DLC1, NPBWR1, EPHB1, NEFM, DEPDC1, FCGR3B, CXCL2, COL17A1, SFN, RXRG, SLC9A2, NLRP3, SPTBN2, H2AX, PTK6, CDCA5, EYA2, TFF1, ANGPTL1, GP9, MIS18A, CDH1, AURKA, MCM10, CDCA4, CDH3, ITGB4, E2F1, NKX6-1, MARCO, TTR, CLDN18, ZBTB16, ATRNL1, HTR3A, PRTN3, DUSP1, NTRK2, ZNF750, HECW1, ITLN1, LEP, CDC6, UGT2B17, FGF19, CCR10, ABLIM3, MYCN, ROBO4, GTSE1, LCAT, CAV3, PLD1, MYL2, FGFR4, CDH18, RND2, F8, CD24, TPX2, IGFBP3, PMAIP1, PTPRZ1, IRS4, COL1A1, CCNA2, CDCP1, EIF4EBP1, PLEKHG6, TAL1, KCNK3, MYL1, UCHL1, PLK4, TGFBR3, ADRB2, CLCA2, CALCRL, TRPC6, GPNMB, TUBA1C, CENPH, ACACB, VIPR1, NKX3-2, AURKB, RACGAP1, ITGA6, SLN, FGF4, SCN4B, CNTN1, CDCA7, IL31RA, FOXN1, RAB26, HBG1, KCNB1, FHL1, SCUBE3, GINS4, HGF, BLM, DSG2, CENPF, ASCL1, EPHB3, NGB, TFAP2B, TIMP3, CDH5, FZD6, CLPS, DRD2, MEIS1, MRC1, DACT3, ORC1, RIMS2, FSTL5, IL6, NR4A1, COL11A1, TNR, COL4A6, NEFH, PROC, KIF11, RFC5, CDH23, LRRC4, TNFSF11, KLK5, EEF1A2, AMY2A, DEFA1B, PRC1, RNF43, SLC6A4, EDAR, GALNT3, CASP14, MYOZ1, LYPLA1, CALML5, IL18R1, OTX2, TCF19, DRD5, MYB, STMN1, NRXN1, NME1, KIF15, TK1, SFTPA2, GNRH1, DSC2, FOXE3, FPR2, MCM7, PER1, CDK5R2, RHAG, GKN2, KIF2C, MAPK6, PAG1, COL13A1, MMP3, IGFBP2, CDK5R1, ELANE, PLAU, CLEC14A, PNLIPRP2, PROKR1, CLDN19, PGLYRP3, PENK, NR4A3, STAP2, ARHGEF17, WNT4, KIF20A, PTGIR, IL12RB2, MYOC, MS4A3, ITGA11, MSI1, GRIK2, CHRNB4, RCVRN, PMCH, GNGT1, VIL1, ADRA1B, TGM3, JUP, ALK, FOXG1, LAMB3, PECAM1, S1PR1, GDF2, TLX1, RBBP8, IL33R, KLKB1, ERCC6L, CLSPN, MRAP2, ADH1A, CHEK1, GADD45B, EDARADD, NUSAP1, GNA14, RUNX1T1, MYBL2, PRSS21, DHH, SLC4A1, CAMP, MYT1, CENPE, P2RX1, PKM, FHOD1, GJB2, MYOD1, IL20RB, CEL, FHL5, ITIH3, NOS2, CDCA2, PKMYT1, BRCA1, TXNIP, UBD, MCM4, MRAP, LMNB2, SLC2A1, EGFR, TP63, ART1, PITX1, RAD51AP2, SCN2A, KIF4A, PDK1, MPL, NDRG1, TRPV4, DAZL, HBA1, PPP2R2B, DLL4, TIE1, E2F2, PREX1, NPR1, MUSK, SDC1, KLRF2, RAD51AP1, LGR5, IZUMO1, GFAP, GATA4, LIN9, USH1C, F12, PGR, KRT14, DDR1, EPHB2, KDR, RECQL4, KCNA5, TTK, SFTPD, GABRG2, NOTCH4, NCAPG, PBK, E2F8, AVPR2, ORC6, GAD1, MFAP2, PODXL, ERBB4, SKP2, MIA, CD34, CHRM2, TWIST1, TEK, MKI67, MPO, PAX6, GATA2, HBB, SKA1, LRRK2, NHERF2, GPIHBP1, CEACAM3, GPRASP1, L1CAM, ISL2, ELAVL4, LTK, LMTK1, ATP1B2, SPRR1A, KPNA2, PCNA, EGLN3, AZU1, NCAPH, GINS3, POLE2, LCT, PAEP, TGM2, GJB3, MMP1, NDC80, TYMS, TENM4, NPFFR2, RCC2, DCX, TBX2, FGF8, KIFC1, MDK, SYT14, TRIM71, DTL, SYT16, SFTPA1, H3C12, RAMP3, CRHR1, ESPN, NPPA, CKAP2, SH2D3C, KIF20B, GPRC5A, ADRA2B, NHERF1, TGFA, RAG1, CDC25A, MAD2L1, CASQ2, RUVBL1, COL2A1, PRLR, SNAP91, EFNA4, PTPN21, CXADR, LNX1, INSM1, FZD10, LYPD3, PTTG1, DAPK2, GINS2, FCAR, KCTD1, EPHA8, CXCR1, SERPINB2, H2AC13, ACKR1, PFKP, CDC20, LAD1, ZWINT, CA9, PTX3, MCM8, MCM5, ACTG2, A2M, CDC25C, LMCD1, WDR62, KCNG3, WNT5A, USHBP1, IRF6, ATAD2, CDH7, CHRNB2, CHAF1B, CNGB1, HSD3B2, GABRR1, CCDC17, GRIN2A, TNS4, CHIA, HBG2, SLC9A3, AFF3, FLT4, CP, AKAP12, DBF4, RGCC, ACTN2, NEXN, ALX1, PRIM2, FOXL2, RYR2, SLURP1, MAGEA11, PAX3, HHIP, TBX5, SKA3

Column: mmc4.xlsx-PAAD-source_genesymbol
Caption: Supplementary data 4
Genes (624): AHR, TTN, CTRB1, BTN1A1, CD74, CCL21, SERPINA3, POU2AF1, COL26A1, FOSL1, GAPDH, DIAPH3, UBE2C, F2RL2, PAK3, ITGA4, C1QB, MUC3A, DLGAP1, MMP13, IL7R, TNFSF15, MIA, ADAMTS12, CORO1A, PIM2, CDH23, EPHA2, MUC20, CHRM3, LTB, GPHA2, AURKB, EPS8L1, FGF20, CD82, NMUR2, CLPS, MRC1, CXCL9, C2, SFN, HOXC8, ROR2, PITX2, HDAC9, BTK, CTSB, MAP4K1, ALPI, EPHA7, AFAP1, HMGA2, GALNT4, CD19, BST2, LTBP2, GATA4, CNN1, SLC2A1, CCR6, LAMA3, SERPINE2, CD4, WNT10A, NR1I2, FGF1, WNT4, MYOC, IGFBP3, CXCR4, SPRR1A, ANKS4B, COTL1, CD55, HMGA1, ITGB4, RGS4, MATN3, PPY, EFNA2, ADAM12, SELP, KPNA2, FERMT3, RGS20, HLA-DRB5, E2F2, RSPO2, COL4A2, CCL22, CDC45, HAVCR2, TIMD4, RUNX1, UHRF1, PPARG, ELF4, TRAT1, CCL3, CHRNA3, XIRP1, PF4, ICAM4, ERBB4, ABCG5, STING1, RACGAP1, IL12B, HOXA10, GZMA, MARCKSL1, SERPINB5, FGF14, FAP, GNGT1, FGF19, SEL1L, CDKN2A, GLI2, FCGR3A, PRKCB, VAV1, LGALS3BP, ZBP1, MS4A1, CD48, B2M, MEP1B, CCR4, DRD1, KCNK3, C1QA, MMP11, PLAU, BUB1B, IRF4, BTLA, RAD51AP2, FCGR1A, ALB, ARPC1B, SHANK1, NDC80, ODF1, AMY2A, LCK, MSX2, ADAM28, UTS2, NRG2, IRF8, FCGR2A, DAZL, DLX5, APOE, UBASH3B, XCL2, SPC24, UPK3B, GFI1, CCIN, PSMB9, MUC7, GUCY2C, MMP7, CCNA2, GATA3, PIWIL1, F5, SERTAD1, CCL15, COL4A3, PNLIP, LIPF, CNTN1, EPHA4, RUNX3, CCR7, NPPA, SOX2, PRSS3, MAP1A, LOXL2, ERN1, PRSS2, PLAT, PTK6, LCN2, PYCARD, CHRDL2, GCAT, ITGB7, ABCG8, EFNB2, EFNB1, F2R, CNTNAP2, GDF5, JCHAIN, ADAM9, CD3E, DAZ1, LHB, LPA, CDC25C, NOS1, CCNB1, AXL, VNN2, CAPG, PIGR, ROS1, ZIC2, FOXM1, RGS6, FBXW12, IFNG, MKI67, CDH2, DEFA1B, TNC, COL4A1, HCN1, MFAP2, CCL8, MMP2, COL6A2, SRGN, BPI, EREG, COL1A2, CR1, KLK5, SFRP2, PMAIP1, IL1RAP, CSTA, IGFBP5, LY86, RAC2, NTF4, CD247, TFF3, GDNF, EFNA5, MSLN, CEACAM1, KIF23, NUF2, KRT5, HCN2, PBK, FOXA1, UPK1B, RENBP, BMP4, IL1R2, FGF21, PLK1, RAD51AP1, DPP4, SERPINB4, FUT2, KRT1, HLA-DQA1, BMP7, SERPINE1, CCL18, KCNMB1, ECT2, SERPINH1, HLA-DRA, HLA-DRB1, PTPRC, MAD2L1, CD1E, CCL7, KRT14, SNX20, S100A4, CCR9, FGF5, FCGR2B, IL12RB2, FGF17, IL22RA1, NHERF4, ITGA2, S100A10, IL2RB, CDX1, THBS2, PKM, CD5, SERPINA1, FOXI1, EFNA3, IBSP, MYB, CCL5, ITGA3, KLF5, ACTB, CCNA1, AREG, PPP2R2D, POLQ, ESR2, CENPA, SCT, BLK, TLR10, PDIA2, IL1A, MME, MX1, HLA-B, RDM1, MYCN, AOC1, FERMT1, TLR8, PEX5L, CD6, KIF15, IFI16, C5, PAX5, WNT7A, GPR132, NPPC, NEK2, MYL2, HLA-DQB1, MMP1, SNCG, CD3D, CXCL10, COL8A1, NCF2, TNFSF11, HOXA13, HLA-DMB, FBN1, HTR1B, RAD51, SEMA6D, MMP16, CD70, CXCL8, MMP12, NCR3, ADORA2B, MCM10, ITGB2, ITK, SRMS, TSLP, COL7A1, BDNF, MMP14, CFH, ITGB3, CEL, BRSK2, IKZF3, FGFBP1, PSMD6, SYNC, APCS, ACTA2, TFAP2A, HLA-A, LOX, SLPI, LEF1, ANPEP, CD3G, CCNB2, ANGPT2, EYA1, CCL17, RUNX2, EGF, BMAL2, CR2, CD79A, TIFAB, VDR, VSNL1, USH1C, TNFSF9, DNMT3B, SCGB3A2, CD79B, HJURP, IL20RB, INHBA, GJB3, BLM, NR5A1, PKMYT1, FZD9, SEMA3C, KCNA2, ITIH2, TGM2, PITX1, E2F1, PTPRCAP, HOXC11, TNFRSF10A, MYO1E, CDT1, TTK, CDCA8, CTRC, GJB2, TNFRSF11A, CLSPN, SPARC, PALLD, CD86, SEMA3A, CSF2, EPHB1, TSHB, CKS2, BACE1, NMU, SH2D2A, PROP1, GZMB, RELN, XDH, PIK3CG, FBN2, LTBP1, KLK4, CXCL14, IL12RB1, ADAM19, PTTG1, PLK4, GP2, CDA, TYROBP, SERPINB2, LAMC2, LGALS1, MUC2, CCL25, MUC16, SLA2, UMOD, SEC14L2, FCER2, FN1, GAST, LGALS9, TMPRSS15, HLA-DPA1, LGALS3, MMP9, BGN, TG, FLNC, TNFSF8, CMTM3, CXCL13, TP63, CD58, MET, SPC25, STMN2, COMP, CD2, BIRC3, HLA-DPB1, CDC20, APLN, LUM, COL3A1, BCL2A1, EPHA8, LYPD3, SELL, EPO, VCAN, NCF1, IL1RN, MELK, NCAPH, ACTN2, GINS1, BIRC5, IL2RG, TRIM29, IL2RA, TNFSF18, ANTXR1, ISG15, CHRNB4, CCL13, CD248, LILRA4, PRSS21, DMD, TREM2, WT1, HBEGF, TAC3, CAMK4, AURKA, VEGFC, ACTA1, ADAMTSL1, LCP1, CXCR3, NRP2, ANXA1, ESM1, GRIN2C, MYLK, EYA2, DUOX1, TPX2, LY6E, CCL20, GLI1, APOC2, HLA-DQA2, PLA2G10, BUB1, ITGAL, PENK, CCK, DTNA, FOXP3, ANXA2, FCER1A, TWIST1, WNT8B, KLK1, DTL, MMP3, CGA, MYH2, FBLN2, SPN, COL1A1, IRAK2, NRG4, FGF18, CCL19, WNT7B, TNFAIP6, EPHA3, USP44, SEMA7A, UBD, CMKLR2, CTSK, MDK, COL8A2, PLAUR, COL6A3, GRPR, CD28, HLA-DQB2, PMCH, CTRL, E2F7, GJB6, SELPLG, MST1R, CLCA1, FHL2, GRAP, P2RY2, HLA-G, PLA2G2A, KIF20A, VASP, ACAN, CDK1, ARHGDIB, FGFR3, CCR3, OSM, FFAR2, HLA-DOB, TREM1, LAMB3, TLR7, GINS4, PAX2, WNT2, HAS2, SIX1, TIMP1, SPAG5, SPDEF, CTSS, CD22, S100A11, HLA-DOA, PDCD1LG2, SHH, PNLIPRP2, HR, UCN2, CIT, ZG16B, SH3KBP1, TNFRSF9, CTLA4, LTA, COL17A1, AIF1, MMP10, ECM1, KCND2
